Paper: PMC6841694
Gene lists read by software from the paper's tables and supplementary files (Rummagene). Names were converted to human gene symbols, whatever the organism studied; row order is not kept.

Column: 41598_2019_52584_MOESM2_ESM.xlsx-protein-coding-Unnamed_0
Caption: Supplementary Dataset 1
Genes (667): PARD6G, OR2B11, SYNGR1, HSPA12B, ZNF674, DRC2, OR2H2, DIMT1, TVP23A, ACOT2, UHRF1, KCNIP4, AQP11, CETP, FMNL2, TLR9, SPSB2, CALB1, TEAD2, WDR88, KRTAP4-6, LCA5L, SERPINF1, SLC46A2, TLDC2, CEP295, TK1, ETDC, GSTO2, CXCR6, PRUNE2, CFAP73, NFE2L3, CIITA, RIPOR3, PRAP1, C12orf76, CA14, TIAM2, CA6, MLANA, MAPK10, INCA1, TP53TG5, BCL2L12, NLRP7, VASN, MRGPRD, NINJ2, ANGPT4, RPS6KA2, SPDYE6, CERKL, SEMA6A, LYNX1-SLURP2, CEP295NL, BACE1, NAPEPLD, GPX3, TBCE, KDELR3, SYCE2, PP2D1, NT5C1B, UNC5A, DYNLT4, ARHGEF39, CLEC1B, CORIN, SLC13A5, LRRC51, TYMS, PEX5L, ABTB2, ASPDH, KCNJ1, NRG4, LDHAL6B, LOXL4, CENPS-CORT, GCNT7, RSPH9, SMC1B, BOK, LANCL2, KLB, PCDH12, TSPAN16, ETFBKMT, H1-7, GDF11, STAG3, TSSK4, BAIAP2L1, SLC26A1, PROX2, PUS10, ZBTB46, GRIN3A, IL26, TLCD3A, IFNK, CPED1, FAXDC2, CLDN2, CD160, CCDC28B, ABHD12B, TMEM74B, ZNF80, POU2AF3, FZD4, SULF2, TSPAN18, MTMR7, AVPR2, OPN1SW, CCDC80, NDUFB9, ALOX12, MLLT11, WNT1, C1orf74, SH3D19, SLC23A1, C5orf58, CENPV, GRIK1, ANKRD61, KRTAP5-1, SPRN, NFKBIL1, DOK6, MFAP4, LY9, GDF15, TEX54, FARP1, CYP3A5, FNDC5, ITIH3, C1orf56, SRRM5, TMEM140, LIX1, TNRC6C, SPMIP2, WNT2B, ADAMTSL4, SPINK4, PRR15L, LIMK2, BMP8B, SLC22A7, MARCHF1, DPCD, SKP1, OR2A1, ANXA9, LDHAL6A, DLEU7, CD5, TACR2, SEPTIN8, PLN, INHBE, FNDC9, TRAPPC5, FUT2, NRIP2, PGCKA1, DCDC2B, MYOT, LRRC75A, CNNM2, POC1B-GALNT4, ANKRD34A, ZBED2, RRP1, SRPK3, CATSPERT, XRCC3, ITGA2, AUNIP, CARD14, CD244, SLC13A4, FAM20A, CCNE2, ZCWPW1, MKRN2OS, TMEM255A, FNDC8, H2AC21, FGD1, GAB2, PHACTR1, TAF9B, VSIG2, PDE8B, S100A1, RHOQ, SLC9A7, FILIP1L, RILPL1, PPP2R3A, RXFP4, ST3GAL2, SLC25A4, SMARCD3, DLK2, AKAP5, PDE5A, TBC1D16, DDTL, TMEM221, PAPLN, MYH10, GP6, LNX1, HIC1, AKAP19, EPHX1, FAM240C, CLU, RAB41, NLRC4, TMEM45B, GP1BA, UST, ADGRF3, NAA38, PHGR1, IL3RA, GPT, HEATR4, BMP8A, PCP4L1, DUSP16, SBSPON, SPATA32, ZNF850, PTCD1, LRRC37A2, CKMT2, FOXP3, C2CD4D, PLA2G10, PERM1, PROZ, SLFN14, TTLL2, MTSS1, LHFPL7, LRRN2, GAL3ST4, CNTNAP1, COL9A1, C17orf100, RNF175, PAPSS2, NEIL1, SLC46A1, MMP25, NR2C2, TEX53, STKLD1, ACKR4, CRMP1, RNF39, CAMK1, BNIP3, GPX2, CCDC85C, KATNAL2, TCF7L1, TULP2, AHNAK2, C3orf52, C22orf23, SPATA1, WNT16, RASAL2, RBP5, TREML1, HTR2B, TYROBP, RAB15, PBLD, NAALAD2, SNED1, CRIM1, TMEM53, TMED1, ORM2, TRIM17, LYSMD1, WNT8B, ENG, HIGD1B, NUDCD2, GLYATL1B, ACOT13, FBXO40, CCL14, TMPRSS6, KLHL29, COX7A1, A2M, IQCC, OSBPL10, RAVER2, ZSWIM4, B3GALT9, GHRL, IL24, THBS4, CHRM5, ZNF497, HSD17B1, SIGLEC10, ASB16, DCBLD2, TSHB, GLT8D2, NPIPB11, NME9, GLB1L3, TUBA4B, CLN5, WDR83, SLC10A1, CATIP, MYH7B, SNX22, LHX4, DBH, LRRC39, ZC2HC1C, CORO1B, LPAR6, NOX1, CDH13, MMP24, SLAMF8, ICA1L, PKD2L2, SGPP2, ASB14, TTN, COL10A1, OTUB2, ATP6V1C2, DEPP1, SPDYE3, GALNT9, SCX, SMAGP, BEST1, SLC51A, ESAM, AMPH, BRAT1, HDGFL3, FRMD4A, C15orf62, ITIH2, ZNF593OS, C12orf71, APLP1, TLR2, AKR1C2, ADAM22, PZP, CRYBG2, SIAH1, TZMP1, CSKMT, DEXI, OR10AD1, GPR3, SLC24A1, FKBP9, FABP6, SMIM18, OR7C1, APOBEC2, TUBB6, FANCL, MCC, SNX21, SMIM33, OSCP1, TRPV6, CRYBA1, SPDYA, KIF11, ESR1, RAB6B, WIPI1, DRC3, GLIS2, NUDT13, GNB4, TMED6, ADORA2B, FAM13A, ENAM, RNF32, PAQR3, CCN6, SWT1, MPIG6B, SLC11A1, CCNA2, IFNG, B3GAT2, SERINC4, SUV39H2, IGSF6, TEKTIP1, MIF, TUBA3D, CLDN20, CLDN4, DLEC1, PLIN4, TP53I3, PLAC9, RGL4, PIERCE1, MIB2, KCNJ13, ZC3H12B, TENM1, MASP2, ACTA2, TRO, ACSBG1, TSPAN3, ERLN, OR2A42, TMEM44, PKIG, FOXM1, GPSM2, SLC22A23, FAR2, RBFOX3, GPM6B, ZNF233, CFD, PIP5KL1, IFT38, CHKA, EMC9, IFITM5, SLC16A4, C1QL3, SUSD5, HOXA2, CEMIP, SIAE, BEAN1, COA7, FAM186B, GPR82, GPR152, FLRT1, TRIP10, RNF43, LRRC18, FOXD2, ANKDD1A, MXD3, MXRA8, SCAND1, AANAT, IFNGR2, GPR68, DEFB131B, LIAT1, ZNF878, RHD, MYH11, GNG3, MAP1B, PTGR2, SERHL2, CCL16, DNAH17, APOA2, TEX52, ANGPT2, CFAP157, SLC60A1, KANSL1L, NOD2, HASPIN, CHAC2, CFAP410, TGM4, C19orf84, ESRP2, PEX11G, DTX4, TREML4, SYCP3, CCDC200, NNAT, RDM1, JAM3, ODAD4, SIM2, LTB4R2, RFPL1, PRG4, ZHX3, C1orf54, GLYATL1, CHAD, ADH6, ATP8B1, BTNL2, HEXIM2, THEM5, OAZ3, LOC730098, CIBAR1, IL17B, CENPO, PGAM2, ACSM1, TMEM120B, C17orf107, PRSS1, PLCD4, TSACC, RBPMS, PMEL, SPNS2, TSSK3, FKBP14, SOX15, IL23A, CCDC85B, ANKH, FHOD3, GNAL, ALKBH4, MORN3, TMEM220, SFRP4, SMTNL1, ZCCHC14, NEMP2, TDRD6, H4C9, SEMA4G, SMPD3, GAPDHS, SMIM5, BOC, IL17D, CALHM2, FHL2, MCTP1, ZNF732, CFB, ECT2L, AGK, SRR, SECTM1, LRRC46, SGO1, LMOD2, C11orf65, SLC5A10, MAP3K13, SLC31A2, ARG1, DNAJB7, LAMB1, ITGA6, HOXB3, TMEM223, PDE6C, CORT, CD302, NDRG4, FAM168A, DIPK1A, SLC6A8, TAC4, ENTPD1, SMIM35, LINGO3, RARB, TOMM20L, TUBB1, ANGPTL1, PSMC3IP, SH3PXD2A, TUB, CARHSP1, CACNB2, PEAK3, SLFNL1, RXFP2, ESR2, LYG2, DNAJB13, BMERB1, EPX, PLAT, GLI1, NKIRAS1, PLLP, SMAD9, NODAL, GOLM1, DND1, OR10G2, KIRREL2, RABGEF1, PRR29, PKDREJ, KCNAB1, CMTM4, HPDL, LTBP2, TTC9B, SPON1, GRIN3B, CTSH, FAM81B, B3GNT4, TPPP, TSPO2, CYP2D6, SPATA31G1, PRR33, IL17RB, CCDC188, GRTP1, EDDM13, CCNB2, LRP2BP, NPPA, DIPK1B, PHOSPHO1, MCHR1, MBOAT4, PLCE1, PTK6, CASQ1, TNFSF13, GRIN2C, CROCC2, NR1I3, ARL13A, ADGRE3, GAS2, RHOC, FABP3, CACFD1, INSYN2B

Column: 41598_2019_52584_MOESM2_ESM.xlsx-protein-coding-gene_name
Caption: Supplementary Dataset 1
Genes (652): ZCWPW1, GNG3, CFD, CACFD1, TVP23A, ALOX12, CCNA2, LMOD2, HSD17B1, NR2C2, RAVER2, OR2H2, FLRT1, FOXP3, SMIM5, PMEL, SERPINF1, SPNS2, ANKDD1A, PARD6G, SRR, ZBED2, MASP2, PSMC3IP, ADAMTSL4, ERLN, FRMD4A, TMEM220, LNX1, FAM20A, HOXB3, DIPK1A, ADAM22, RNF43, NPPA, ETFBKMT, PGCKA1, GPSM2, ANKRD34A, STKLD1, CLU, LRRN2, C12orf76, PBLD, ANGPT2, OR10G2, BEST1, FAXDC2, RIPOR3, DRC3, FABP3, ASPDH, TTLL2, PLAC9, GOLM1, DOK6, ESR2, SLC22A7, PDE6C, AQP11, IFNGR2, THBS4, PTK6, DCDC2B, PRR33, GP6, SLC31A2, ORM2, LIMK2, TREML4, CCL16, NT5C1B, DND1, TYROBP, DDTL, IL3RA, MMP25, TMEM53, CORIN, ABHD12B, GPX3, IFT38, LHFPL7, TEAD2, TK1, MTMR7, RHD, PHACTR1, MCHR1, CD302, C1orf56, ST3GAL2, ZNF850, C12orf71, DNAJB13, GPR82, CD5, FAM81B, WIPI1, ANXA9, ASB16, ECT2L, RASAL2, ITGA6, CCNB2, NFE2L3, NOX1, TRIP10, AGK, ZNF497, NINJ2, RRP1, TMEM120B, ACSBG1, OSCP1, GRIN3B, OR2A42, SH3PXD2A, WDR88, IQCC, SRPK3, CLDN2, LY9, NR1I3, LOXL4, PIERCE1, HEATR4, ZBTB46, FGD1, RAB6B, C19orf84, TUBB1, CARD14, CNNM2, LANCL2, DNAJB7, PZP, INCA1, NAPEPLD, OAZ3, APOBEC2, CERKL, HPDL, TDRD6, NRIP2, FNDC5, SH3D19, PUS10, CCN6, H1-7, NEIL1, ESRP2, RFPL1, ANGPT4, MPIG6B, HTR2B, ADH6, C2CD4D, PDE5A, TSPO2, TP53TG5, CALHM2, MAP1B, PEAK3, CEMIP, C1orf74, TTN, SLC13A5, TSPAN3, B3GAT2, HSPA12B, SNX22, OTUB2, AVPR2, DRC2, GPM6B, PEX11G, KCNAB1, SEMA6A, SLC16A4, GNAL, SOX15, MFAP4, ANKRD61, MKRN2OS, FKBP14, SLC51A, TULP2, SERINC4, KANSL1L, FHL2, RSPH9, TBCE, SKP1, FNDC8, A2M, CYP3A5, MYOT, MORN3, PRG4, CCDC188, FILIP1L, TUBA4B, NAA38, PCDH12, IGSF6, TLR2, DLK2, NPIPB11, H2AC21, CARHSP1, SMARCD3, KDELR3, PLCE1, CATIP, ADORA2B, ACOT13, UNC5A, TTC9B, PAPSS2, IFITM5, EMC9, CLDN4, ZC3H12B, TUBA3D, TMED1, DEXI, NME9, S100A1, GAB2, LDHAL6A, TPPP, BMP8A, HASPIN, ACSM1, TP53I3, TENM1, CCDC85C, LIAT1, AANAT, KCNJ1, DNAH17, TYMS, CALB1, FOXM1, ALKBH4, TSSK4, CORT, RXFP4, CFAP410, MMP24, PAPLN, AMPH, SPRN, RARB, DTX4, OR7C1, IFNG, PLLP, BOC, SPSB2, WNT8B, BMP8B, PRSS1, PHOSPHO1, SEPTIN8, SLC23A1, IL17B, SLAMF8, OR2B11, ARHGEF39, COL10A1, GNB4, CASQ1, CMTM4, POC1B-GALNT4, DIMT1, GDF11, TCF7L1, RAB41, CHAC2, PAQR3, SLFNL1, BEAN1, TMEM140, PTGR2, PCP4L1, SLC46A1, HEXIM2, ENTPD1, CHRM5, ACTA2, JAM3, AUNIP, CENPO, MYH7B, CA6, GAL3ST4, SUV39H2, ZNF674, ZNF80, ANKH, INHBE, KCNIP4, TLCD3A, FABP6, DEPP1, SPINK4, NDRG4, IL26, NOD2, LCA5L, SUSD5, PPP2R3A, MT-ND6, GHRL, LRRC46, GPR3, CD160, RBP5, BMERB1, CAMK1, TOMM20L, GRIN2C, OPN1SW, WNT16, MCC, BCL2L12, EPHX1, PGAM2, ATP8B1, THEM5, SCAND1, TMEM44, LYG2, BTNL2, CCNE2, ARG1, ESR1, PLIN4, CPED1, TLDC2, SEMA4G, RBPMS, SIGLEC10, DPCD, SLC13A4, HIC1, POU2AF3, C22orf23, SLC25A4, SLC24A1, ADGRF3, ZNF878, TSPAN16, PROZ, KLHL29, LTBP2, PIP5KL1, GP1BA, NUDT13, MARCHF1, ANGPTL1, LRTOMT, TMEM221, NFKBIL1, SMAGP, DIPK1B, TRIM17, MAP3K13, STAG3, SMAD9, MXD3, SYNGR1, GLT8D2, RDM1, ZHX3, FAM13A, C17orf100, UST, H4C9, APOA2, SIM2, CSKMT, CA14, RILPL1, MLLT11, C5orf58, NNAT, PRR29, SNED1, PERM1, LRRC18, DCBLD2, VASN, ITIH3, ASB14, RHOC, LYNX1-SLURP2, WNT2B, SMIM18, FBXO40, C17orf107, PEX5L, CRIM1, NKIRAS1, FARP1, SLC9A7, CDH13, FKBP9, RGL4, BAIAP2L1, BOK, CCDC85B, SRRM5, COL9A1, GLI1, TACR2, PRAP1, EDDM13, NLRP7, SPON1, MBOAT4, CLDN20, LRRC75A, CTSH, TNRC6C, MLANA, SECTM1, MYH11, FAM168A, CLN5, RNF175, SLC5A10, PKDREJ, LPAR6, TSSK3, CHKA, NDUFB9, LIX1, FMNL2, ZSWIM4, SLFN14, SERHL2, SPDYA, HIGD1B, AKAP5, ICA1L, CORO1B, SMPD3, CFAP73, CROCC2, SPATA31G1, CIITA, ZNF233, SYCP3, SLC11A1, GALNT9, LRRC39, OR2A1, C11orf65, DBH, GPX2, GRTP1, MCTP1, CRMP1, TIAM2, IL23A, CIBAR1, CYP2D6, ZCCHC14, ENAM, GCNT7, DLEC1, TMEM45B, CCDC28B, SMTNL1, CCDC80, CCL14, FHOD3, CRYBA1, FZD4, SCX, LAMB1, TRAPPC5, BACE1, CENPV, C15orf62, GPR68, CFB, FUT2, SPATA32, MTSS1, WDR83, PP2D1, NEMP2, C1QL3, TAC4, PLCD4, LINGO3, CETP, NODAL, TRO, GRIN3A, OR10AD1, UHRF1, MAPK10, DLEU7, SPDYE6, SGPP2, MYH10, B3GNT4, PDE8B, NAALAD2, TMEM74B, PROX2, TMEM223, AKAP19, MRGPRD, IL17RB, RNF39, ITIH2, KCNJ13, PRR15L, ACOT2, IL24, RABGEF1, PLAT, RHOQ, FNDC9, XRCC3, KRTAP4-6, SBSPON, MIF, MXRA8, SLC6A8, FAR2, TUBB6, SGO1, GAS2, SLC22A23, ATP6V1C2, C3orf52, LYSMD1, SWT1, KRTAP5-1, ACKR4, LHX4, TMEM255A, FOXD2, CHAD, AKR1C2, WNT1, PRUNE2, SPDYE3, CFAP157, RXFP2, TSHB, ADGRE3, LTB4R2, TMED6, KATNAL2, CD244, ZC2HC1C, TBC1D16, TEKTIP1, GAPDHS, GLIS2, BRAT1, GLYATL1, INSYN2B, CLEC1B, RAB15, VSIG2, NLRC4, ITGA2, CEP295NL, HOXA2, APLP1, GDF15, RBFOX3, ODAD4, AHNAK2, SFRP4, NRG4, COX7A1, TAF9B, SIAH1, SNX21, SLC10A1, C1orf54, SPATA1, EPX, TREML1, SLC60A1, SMC1B, CATSPERT, GRIK1, IL17D, CNTNAP1, TNFSF13, TMPRSS6, BNIP3, ESAM, CACNB2, OSBPL10, PKD2L2, CRYBG2, ZNF732, PKIG, GSTO2, CXCR6, CEP295, COA7, TUB, PHGR1, PLN, LRRC37A2, LDHAL6B, PTCD1, ENG, SULF2, DUSP16, TGM4, KLB, ARL13A, IFNK, RNF32, GLB1L3, TSPAN18, FAM186B, CENPS-CORT, SIAE, GPT, KIF11, FANCL, SLC46A2, TLR9, TRPV6, NUDCD2, RPS6KA2, PLA2G10, SYCE2, TSACC, KIRREL2, GPR152, LRP2BP, SLC26A1, CKMT2, MIB2, SPMIP2, ABTB2
